Paper: PMC11260185
Source: Rummagene, which extracts columns of genes from supplementary tables. Genes are given as human symbols even where the study used another organism, and not in the table's order.

Column: v1.xml-Table_1-Gene
Genes (37): ABCB4, ABCC1, ABCC10, ABCC2, ABCC5, ABCC9, ATP2B1, CAT, CBR3, CELF4, COL1A2, CYBA, CYP2J2, ERCC2, GPX3, GSTP1, HAS3, HFE, HNMT, MLH1, MYH7, NOS3, PLCE1, POR, PRDM2, RAC2, RARG, RIN3, ROBO2, SLC22A17, SLC28A1, SLC28A3, SP4, SPG7, WDR4, XDH, ZNF521
